Gene lists read by software from the paper's tables and supplementary files (Rummagene). Names were converted to human gene symbols, whatever the organism studied; row order is not kept.

Genes (8): IL4 CX3CR1 CD68 MIF IL1B C3 IL10 GAPDH
Column: 41398_2025_3622_MOESM1_ESM.docx-0-Gene

Paper: PMC12514046
